Paper: PMC6197569
Gene lists read by software from the paper's tables and supplementary files (Rummagene). Names were converted to human gene symbols, whatever the organism studied; row order is not kept.

Column: main.nxml--Gene
Caption: methylated CpG sites associated with curve progression identified in monozygotic twins were presented in **Table 2**  Top 10 differentially methylated CpG sites associated with curve progression identified in monozygotic twins–ZNF622ANXA2IL1R1CLCN5TNIKTRIM17
Genes (6): ANXA2 CLCN5 IL1R1 TNIK TRIM17 ZNF622
